Paper: PMC3400561
Gene lists read by software from the paper's tables and supplementary files (Rummagene). Names were converted to human gene symbols, whatever the organism studied; row order is not kept.

Column: pgen.1002829.s008.xlsx-Sheet1-Gene_Symbol
Caption: time points during differentiation; 2,583 genes are significantly differentially expressed (p<0.005, fold-change>1.25) (Figure S3A, **Table S1**)  Genes with differential gene expression during calcium induced NHEK differentiation.(XLSX)  Click here for additional data file
Genes (2387): A2ML1 AADAT AAMDC AARS1 AASDH AASS ABAT ABCA1 ABCA12 ABCA2 ABCC4 ABCG1 ABCG4 ABHD10 ABHD11 ABHD3 ABI2 ABI3 ABL2 ABLIM1 ABLIM2 ABLIM3 ABTB3 ACAA2 ACAP3 ACBD7 ACE ACKR3 ACOT13 ACOT8 ACSF2 ACSL1 ACSL6 ACSS2 ACTA2 ACTBL2 ACTG2 ACTL7B ACVR1 ADA ADAMTS1 ADAMTS3 ADAMTS9 ADAMTSL1 ADAMTSL4 ADAP1 ADAP2 ADARB1 ADCK1 ADD3 ADGRF1 ADGRL1 ADGRL2 ADIRF ADM ADNP2 ADPRH ADRB1 ADRB2 ADTRP AGBL5 AGO3 AGO4 AGR2 AGRP AGTR1 AIFM3 AIG1 AIP AJAP1 AK3 AKAP12 AKAP8L AKR1A1 AKR1C1 AKR1C2 AKR1C3 AKR7L AKTIP ALDH1A3 ALDH1L2 ALDH3A2 ALDH3B2 ALDH4A1 ALDH6A1 ALDH7A1 ALKAL2 ALOX15B ALOX5AP AMACR AMIGO2 AMOT AMOTL2 AMT AMZ1 ANAPC7 ANG ANGPTL4 ANK3 ANKMY2 ANKRD10 ANKRD18A ANKRD22 ANLN ANO1 ANO4 ANOS1 ANP32A ANTXR2 ANXA9 AP3M2 APCDD1 APEH APLF APLN APOBEC3B APOBEC3C APOBEC3F APOBEC3G APOL6 AQP3 AQP9 ARFGAP2 ARHGAP11A ARHGAP11B ARHGAP18 ARHGAP22 ARHGAP25 ARHGAP42 ARHGDIG ARHGEF19 ARHGEF25 ARID4A ARID5B ARK2N ARL15 ARL4C ARL6IP5 ARL8A ARMC9 ARMCX1 ARMCX2 ARRB1 ARRDC3 ARRDC4 ARX AS3MT ASB13 ASB16 ASF1B ASGR2 ASL ASNS ASPHD2 ASS1 ATAD2 ATAD2B ATAD3A ATAD3B ATF3 ATG2A ATOH1 ATOSA ATOX1 ATP10D ATP11A ATP1A3 ATP4A ATP5IF1 ATP5MF ATP5MG ATP6V1A ATP6V1C2 ATRX AUNIP AURKA AVPR1A B3GALNT1 B3GAT2 B3GAT3 B4GALNT2 B4GALT4 BACH2 BAMBI BANP BARD1 BARHL1 BBOX1 BBS10 BBS2 BBS9 BBX BCAP29 BCAR1 BCKDHB BCL11A BCL2L11 BCL3 BCL6 BCL6B BCL7A BCOR BDKRB1 BDKRB2 BEST4 BEX3 BFSP1 BHLHE40 BID BIN1 BIRC3 BKGD BLM BLMH BLNK BMAL2 BMP2 BMPER BNC1 BNIPL BPHL BPIFB2 BPIFC BRAF BRD3 BRI3BP BRIP1 BRPF1 BRPF3 BRWD3 BSX BTBD16 BTBD2 BTBD7 BTBD8 BTD BTG1 BTG2 BTN3A1 BTN3A2 BTN3A3 C10orf88 C11orf52 C11orf71 C12orf57 C12orf60 C14orf93 C1QTNF4 C1orf116 C3 C6orf52 C9orf40 C9orf72 CA10 CA11 CA12 CA2 CA7 CAB39 CABLES2 CABP7 CACNA2D3 CACNG4 CACNG7 CADM1 CADM4 CALB2 CALCOCO1 CALHM2 CALML4 CALR CAMK2N1 CAMKMT CANX CAP2 CAPN12 CAPNS2 CARD10 CARS1 CASP1 CASZ1 CAT CAVIN3 CBLB CBLC CBR1 CBR4 CBS CCDC146 CCDC28B CCDC3 CCDC68 CCDC74A CCDC8 CCDC9B CCL20 CCL5 CCM2L CCN2 CCNB1IP1 CCNE2 CCNF CCNG2 CCNJ CCR10 CCR4 CCR5 CD14 CD163L1 CD248 CD274 CD55 CD70 CD86 CD99L2 CDC25A CDC42EP1 CDC42EP2 CDC45 CDC6 CDCA2 CDCA3 CDCA4 CDCA7 CDCA7L CDCA8 CDCP1 CDH11 CDH15 CDH22 CDK14 CDK17 CDK18 CDK5R1 CDK7 CDKN2A CDKN2B CDRT15 CDYL2 CEBPA CEBPB CEBPD CELA1 CELF4 CEMIP CEMIP2 CEND1 CENPA CENPI CENPN CENPO CENPT CENPU CEP120 CEP128 CEP152 CEP55 CEP68 CEP78 CEP97 CERK CERS3 CERS4 CFAP263 CFAP276 CFAP61 CFL2 CFLAR CGN CHAC1 CHAF1A CHAF1B CHCHD10 CHD3 CHI3L2 CHIC2 CHLSN CHML CHMP1B CHODL CHORDC1 CHRD CHRM1 CHRNA5 CHRNB2 CHRNB4 CHST10 CHST2 CHST7 CIART CIMAP2 CIP2A CITED2 CITED4 CKAP2L CKB CKS2 CLCA2 CLCF1 CLCN1 CLDN1 CLDN16 CLDN4 CLDN7 CLEC4G CLIC3 CLIP2 CLIP3 CLIP4 CLMP CLN6 CLSPN CLTCL1 CMBL CNEP1R1 CNIH3 CNKSR2 CNNM4 CNOT6L CNPY3 CNTN1 CNTNAP1 COA1 COA5 COBLL1 COCH COG4 COL5A1 COL8A1 COLEC12 COMMD10 COMP COQ5 COQ6 COQ8A COX7B COX7C COXFA4 CPEB2 CPNE6 CPS1 CPT2 CPVL CRABP2 CRB2 CRCT1 CREB5 CREBBP CREBRF CRELD2 CRISPLD2 CROT CRY1 CRYAA CRYAB CRYBA4 CRYBG2 CRYL1 CSF2 CSRNP1 CST6 CSTA CTDSP2 CTH CTNS CTSC CTSL CTSV CUEDC2 CX3CL1 CXCL1 CXCL10 CXCL11 CXCL14 CXCL2 CXCL5 CXCL8 CXXC5 CXorf38 CYB5A CYB5R1 CYBRD1 CYFIP2 CYGB CYP17A1 CYP1A1 CYP1B1 CYP20A1 CYP27C1 CYP2W1 CYP3A5 CYP4V2 CYRIA CYYR1 DAB1 DAB2 DAPK1 DAPK3 DAPP1 DBI DBP DBT DCD DCK DCST1 DCUN1D3 DDIAS DDIT3 DDIT4 DDIT4L DDX28 DDX55 DDX59 DEFB1 DENND11 DENND2B DENND2C DENND2D DENND3 DENND4A DENND4C DENR DEPDC1 DEPP1 DGCR8 DGLUCY DHPS DHRS12 DHRS3 DHX40 DIAPH3 DIPK1B DLC1 DLL1 DLX2 DMKN DMRT2 DMXL2 DNAAF19 DNAAF8 DNAH17 DNAI3 DNAI4 DNAJB11 DNAJB5 DNAJB9 DNAJC3 DNAJC6 DNAJC9 DNAL4 DNM3 DOCK10 DOCK11 DOCK4 DOCK9 DOK2 DOK4 DONSON DPCD DPP4 DPYD DRAM2 DRD4 DRGX DSC1 DSC2 DSEL DSG1 DSG4 DTL DTNA DUSP1 DUSP10 DUSP4 DUSP5 DUSP6 DYNC2H1 DYNC2I1 DYNLT5 DYRK4 DYSF E2F1 E2F2 E2F3 E2F5 E2F7 E2F8 EBI3 EDA2R EDEM1 EDN1 EDN2 EDNRA EEPD1 EFEMP1 EFHC1 EFNA1 EFNA2 EFNA3 EFNA5 EFNB2 EGF EGFL7 EGLN3 EGR1 EGR4 EHD1 EHD3 EIF4E2 EIF4EBP1 EIF4EBP2 EIF5A2 ELAC1 ELL3 ELOVL4 ELOVL6 EMILIN2 EMILIN3 EML2 EMP1 EMX1 ENAH ENC1 ENPP1 ENTPD3 ENTPD7 ENTPD8 EOGT EPAS1 EPB41 EPB41L4B EPC1 EPCAM EPGN EPHA10 EPHB2 EPHB3 EPHX2 EPHX3 EPHX4 EPN3 EPS8 ERCC6L EREG ERO1B ERP27 ERRFI1 ESCO2 ETFA ETNK1 ETS1 ETS2 ETV1 ETV5 EVC EVI2B EVI5L EVPL EVX2 EXO1 EXOC4 EXOC6 EXOSC5 EXOSC9 EXPH5 EXTL2 EZH2 F2R F2RL3 F3 FAAP24 FABP3 FABP5 FAH FAHD2B FAM107A FAM110C FAM111A FAM111B FAM117B FAM135A FAM13B FAM149B1 FAM162A FAM167A FAM171B FAM180A FAM181A FAM217B FAM53B FAM8A1 FAM9B FANCA FANCG FASN FAXDC2 FBXL16 FBXL18 FBXL20 FBXL3 FBXO16 FBXO2 FBXO32 FBXO36 FBXO44 FBXW10 FBXW10B FCHO1 FCRL4 FDPS FEM1B FERMT1 FERMT2 FERMT3 FES FGF1 FGF13 FGF19 FGF2 FGF5 FGFBP1 FGFR3 FGFRL1 FHDC1 FHL2 FHOD3 FIGNL1 FILIP1L FIRRM FKBP3 FKBP5 FLCN FLG FLI1 FLOT1 FLRT2 FLRT3 FMN1 FMO4 FNDC3A FNIP1 FOLR3 FOS FOSB FOSL1 FOXC2 FOXD1 FOXG1 FOXM1 FOXN1 FOXN2 FOXO4 FOXQ1 FPGS FRAT1 FRMD5 FRMPD3 FRRS1 FST FSTL3 FTSJ1 FUT6 FXYD3 FZD1 FZD10 FZD2 G2E3 GABARAPL1 GABRB3 GABRD GABRE GADD45A GADD45B GAL GALK1 GALK2 GALM GALNT3 GALNT5 GAREM1 GAS2L3 GASK1B GATA3 GATAD2B GBP1 GBP6 GBX1 GCH1 GCLC GCNT1 GCSAM GDAP1L1 GDPD2 GDPD3 GEMIN8 GEN1 GFPT1 GFRA1 GGT1 GGT6 GGT7 GHR GID8 GINS1 GINS3 GINS4 GIPC3 GJA5 GJB2 GJB6 GJC2 GK GLB1L GLCCI1 GLIPR1 GLIPR2 GLIS3 GLRX GLTP GLUL GMDS GMEB1 GMEB2 GMPPB GMPR GMPR2 GNAL GNAO1 GNG11 GNG2 GNPDA1 GNRH2 GOLM1 GOLT1A GP1BB GPAT4 GPC4 GPC5 GPIHBP1 GPR153 GPR155 GPR157 GPR15LG GPR25 GPR37 GPR50 GPRC5A GPT2 GPX3 GPX4 GRAMD1B GRAMD2A GRAMD2B GRHL1 GRHL3 GRHPR GRK1 GRK5 GRPEL2 GRTP1 GSN GSR GSTA4 GSTM3 GSTO1 GTSE1 GZF1 H1-0 H1-1 H1-10 H1-3 H1-5 H2AB1 H2AC12 H2AC13 H2AC17 H2AC21 H2AC25 H2AC4 H2BC21 H2BC3 H3C1 H3C2 H3C4 H3C6 H4C14 H4C2 H4C4 H4C8 H6PD HAPLN2 HAPLN4 HAS2 HAS3 HASPIN HBEGF HBP1 HCAR2 HCAR3 HCFC1 HCST HDAC5 HDAC8 HDAC9 HEBP2 HECA HEG1 HERPUD1 HES1 HGSNAT HHATL HHIPL1 HIBCH HIC1 HIGD2A HJURP HMGB2 HMGCL HNMT HOOK1 HOPX HOXA5 HOXB2 HOXB4 HOXB5 HOXD1 HPCA HPSE HRCT1 HRH1 HS1BP3 HS3ST1 HS3ST2 HS3ST3B1 HSD17B2 HSD17B4 HSD17B7 HSF2 HSFX1 HSP90B1 HSPA5 HSPB1 HSPB8 HSPBAP1 HSPH1 HTATIP2 HTR1A HTR1B HTR1D HTR2C HTR7 HTRA1 HTRA3 HUS1 HYAL1 HYOU1 IBA57 ICAM1 ID1 ID3 ID4 IDH2 IER2 IER3 IFIT1 IFIT2 IFITM1 IFITM2 IFRD1 IFT80 IFT81 IFT88 IGBP1 IGFBP2 IGFBP3 IGFBP4 IGFBP5 IGFBPL1 IGFL1 IGFL2 IGFL3 IGSF22 IKZF2 IL1B IL1R1 IL1R2 IL1RAP IL1RN IL20 IL20RA IL20RB IL24 IL32 IL33 IL33R IL36G IL36RN IL37 IL4I1 IL6 IL6R IL7R ILDR2 IMPA2 INA ING2 ING3 ING4 INHBA INKA1 INKA2 INPP5D INPP5J INSIG1 INSR INTU IP6K1 IPPK IQCK IQGAP3 IQSEC3 IRAK1 IRAK1BP1 IRAK2 IRF2BPL IRF4 IRF8 IRGC IRS2 ISL1 ISM1 ISYNA1 ITFG2 ITGB6 ITGB8 ITM2A ITPKA ITPKB ITPR3 ITPRIPL1 IVL IVNS1ABP JADE2 JAG1 JCAD JDP2 JMY JOSD1 JPH2 JUN KANSL1L KATNAL1 KATNBL1 KBTBD11 KBTBD4 KBTBD8 KCNB1 KCND1 KCNJ15 KCNMA1 KCNMB3 KCNMB4 KCNRG KCTD12 KCTD14 KDM3A KDM6A KDM7A KDSR KHDC4 KHDRBS3 KIAA0232 KIF19 KIF20A KIF23 KIF24 KIF26A KIF27 KIF5A KIRREL1 KIRREL2 KITLG KL KLF10 KLF11 KLF12 KLF4 KLF6 KLF7 KLHDC1 KLHDC8B KLHL12 KLHL13 KLHL14 KLHL21 KLHL24 KLHL42 KLK10 KLK11 KLK4 KLK5 KLK7 KLK8 KNTC1 KRCC1 KRT1 KRT10 KRT13 KRT15 KRT16 KRT19 KRT23 KRT31 KRT32 KRT33A KRT34 KRT35 KRT75 KRT77 KRT80 KRT81 KRTAP10-12 KRTAP10-7 KRTAP12-4 KRTAP2-1 KRTAP2-4 KRTAP5-10 KRTDAP KY KYAT1 KYAT3 L3MBTL3 L3MBTL4 LAIR1 LAMA2 LANCL1 LANCL2 LAPTM5 LARGE2 LAYN LBR LCE2B LCE2C LCP1 LDAF1 LGALS1 LGALS9 LGALSL LGI2 LHFPL2 LHPP LIF LIMCH1 LINGO1 LIPH LIPK LMO7 LMX1A LOXL4 LPAR6 LPXN LRATD2 LRIG3 LRP11 LRP12 LRRC15 LRRC2 LRRC37A2 LRRC7 LRRC8B LRRC8C LRRFIP1 LTA4H LTB LURAP1L LY6D LY6G6C LY96 LYL1 LYLDT1 LYPLAL1 LYRM1 MACROH2A2 MAFB MAFF MAFG MAFK MAGED2 MAGT1 MAL2 MALL MAMDC2 MAML3 MAN1C1 MANBA MANEAL MANF MAP2 MAP2K1 MAP3K12 MAP3K14 MAP6 MAPK10 MAPK13 MAPKBP1 MARF1 MARK1 MAST4 MAT2A MATK MATN2 MB21D2 MBD3L2 MBD5 MBNL2 MCC MCEE MCM10 MCM2 MCM4 MCOLN1 MCTP1 MCTP2 MED18 MEF2D MEGF6 METTL15 MEX3B MFSD2A MGARP MGAT4B MICAL1 MICAL2 MICALL2 MIDN MIMS2 MINDY1 MITF MKI67 MKNK2 MKS1 MLLT11 MLLT3 MLXIPL MMD MMP1 MMP10 MMP2 MMP24 MMP28 MMP3 MMRN2 MMS22L MNT MORN3 MORN4 MPDZ MPHOSPH6 MPI MPLKIP MPP7 MR1 MRGPRG MRGPRX4 MRPS28 MSANTD3 MSH2 MSTO1 MTBP MTF1 MTFR2 MTG1 MTMR11 MTMR4 MTX3 MUC15 MXD1 MXD4 MXI1 MYBL1 MYCBP MYCN MYEF2 MYH7 MYL9 MYLK MYO18A MYO19 MYO3B MYO5B MYO5C MYO7B N4BP2 NAA38 NAB1 NAB2 NABP1 NADSYN1 NALF2 NAP1L5 NAV3 NBEAL2 NBR1 NCALD NCAPD3 NCAPH NCAPH2 NCEH1 NCF2 NCKAP5 NCOA5 NCR3 NDRG1 NDRG2 NDUFA11 NDUFA13 NDUFA2 NDUFA3 NDUFA7 NDUFB10 NDUFB11 NDUFB3 NEBL NECTIN2 NECTIN3 NECTIN4 NEDD9 NEFL NEFM NEGR1 NEIL3 NEK4 NES NETO1 NEUROD2 NEUROG2 NEXMIF NFATC2 NFIA NFIB NFIX NFKB2 NFKBIZ NGB NGF NHERF1 NHSL3 NIBAN1 NINJ1 NIP7 NIPAL1 NIPSNAP1 NISCH NKAIN4 NKTR NKX3-2 NLRC5 NLRP10 NLRP3 NLRP6 NMRK2 NMU NOA1 NOCT NOD2 NOG NOL4 NOP53 NOTCH1 NOTCH3 NPAS2 NPAT NPEPPS NPM3 NPNT NPRL2 NQO1 NR0B2 NR1D1 NR1D2 NR4A2 NRARP NRBF2 NREP NRG1 NRIP1 NRK NRP1 NSMCE1 NT5C1A NT5DC3 NTAQ1 NTPCR NUAK2 NUCB2 NUDCD3 NUDT7 NUP43 NUP50 NUPR1 NWD1 NYNRIN OAS1 OAS2 OCEL1 OCLN ODAPH ODC1 OGT OLR1 OMA1 OPALIN OPLAH OPN3 OPRD1 OR2A4 OR2A7 OR4C5 OR9G1 ORAI2 ORC1 ORC6 OSGEPL1 OSR2 OTOP1 OTUD1 OVCH2 OVOL1 OVOL2 OXTR PABPC1L2A PACC1 PADI3 PAFAH2 PAG1 PAIP2B PALMD PAMR1 PAN2 PAN3 PAPPA PAQR6 PAX3 PAX5 PBRM1 PBX1 PBX2 PCBD1 PCBP4 PCCA PCCB PCDH1 PCDH7 PCED1B PCID2 PCK2 PCLAF PCMTD1 PCMTD2 PCSK6 PDCD1LG2 PDCD4 PDE3B PDE4D PDE6D PDGFA PDGFD PDGFRA PDIA3 PDIA4 PDIA6 PDK2 PDLIM2 PDPN PECAM1 PEG10 PELI1 PELI2 PER1 PER2 PER3 PEX6 PFDN5 PFKFB3 PFKM PGAP1 PGBD1 PGF PGGHG PGLYRP3 PGLYRP4 PGM1 PGM2L1 PGM3 PHF21A PHGDH PHKB PHLDA2 PHLDB1 PHLPP2 PHPT1 PHYH PHYKPL PI16 PI3 PIERCE2 PIF1 PIGR PIGV PIGW PIK3C2B PIK3C2G PIK3CD PIK3IP1 PILRA PIM1 PIP4P1 PIP4P2 PIPOX PIR PITPNM1 PITPNM3 PKIA PKIB PKMYT1 PKP1 PLA1A PLA2G12B PLA2G3 PLA2G4C PLA2G4E PLA2G4F PLA2G7 PLAC9 PLAG1 PLAT PLAUR PLB1 PLCD1 PLD1 PLEKHA3 PLEKHA6 PLEKHA7 PLEKHF1 PLEKHG5 PLIN4 PLK1 PLK2 PLK3 PLK4 PLLP PLPP4 PLPP5 PLPPR5 PLXDC2 PMEPA1 PMM2 PMP22 PNMA2 PNPO PNRC1 POC1A POC1B POF1B POGLUT3 POLA1 POLA2 POLD3 POLE POLI POLR1D POLR1H POLR2I POLR2J3 POLR3F POLR3G POPDC3 POSTN POU2AF1 POU2F2 POU6F2 PPARA PPARG PPCDC PPFIBP2 PPIF PPL PPP1R12B PPP1R14A PPP1R14C PPP1R15A PPP1R18 PPP1R1B PPP1R27 PPP1R35 PPP1R3B PPP2R2B PPP2R5B PPP4R4 PPTC7 PRAM1 PRDM1 PREPL PRICKLE1 PRICKLE2 PRICKLE3 PRKACB PRKCZ PRKRA PRKX PRMT1 PRMT2IP PROK2 PRPSAP1 PRR23E PRR4 PRRG4 PRSS16 PRSS22 PRSS23 PRUNE2 PRXL2A PSAT1 PSD3 PSD4 PSG6 PSG7 PSG9 PSMB9 PSMC3IP PSME1 PSME2 PSRC1 PSTK PTAFR PTCHD4 PTF1A PTGER1 PTGER4 PTGR1 PTGS1 PTGS2 PTHLH PTK2B PTPN6 PTPRCAP PTPRK PTPRN PTPRS PTPRZ1 PTS PVR PXMP2 PYCARD PYCR1 PYCR2 PYDC1 PYGB PYGM PYROXD1 QRICH2 RAB11FIP1 RAB25 RAB27B RAB31 RAB3D RAB3IP RAD51 RAD54L RAET1E RAET1L RALA RALGPS1 RAP2B RAPGEF3 RAPGEFL1 RAPH1 RARG RASA2 RASA3 RASA4 RASGEF1B RASSF1 RASSF8 RBBP6 RBBP8NL RBL1 RBL2 RBM10 RBM24 RBMS1 RBP1 RBP3 RCBTB1 RCOR3 RDH12 REEP1 REL RELB RELL1 REM1 REPS2 REV3L RFC3 RFC5 RFLNA RFX3 RFX5 RGL2 RGMB RGS2 RGS20 RHBDL2 RHOB RHOBTB3 RHOD RHOF RHOQ RIDA RILPL1 RIMKLB RIN2 RIOX1 RIPK1 RIPK2 RIPOR3 RMI1 RNASE8 RND3 RNF128 RNF141 RNF144A RNF144B RNF182 RNF19B RNF207 RNF213 RNF24 RNF39 RNF44 RNF5 RNPEP RORA RORC RPAIN RPE RPGR RPL17 RPL27A RPL3L RPS29 RPS5 RPS6KA2 RPS6KA4 RPS6KA5 RRAGC RREB1 RRM2 RRM2B RRS1 RS1 RSPH3 RSPH6A RTCA RTEL1 RTKN2 RTL8C RTP4 RUMY1 RUNX1 RUNX2 RUVBL1 RWDD2B RXFP3 RXRA RYBP S100A12 S100A6 S100A8 S100A9 S100P S1PR1 S1PR3 S1PR5 SACK1A SACK1D SALL4 SAMD5 SAMD9 SAMD9L SASH1 SATB1 SAV1 SBF2 SBSN SCAMP1 SCAND1 SCD5 SCEL SCG5 SCGB2A2 SCML2 SCN1B SCN4B SCNN1A SCNN1D SCTR SCUBE1 SDC1 SDC2 SDCBP2 SDF2L1 SDHAF3 SDK1 SDR42E1 SEC11C SEC14L2 SEL1L SELENOS SELPLG SEMA3A SEMA3F SEMA5A SEMA6B SEMA7A SENP7 SERGEF SERPINB1 SERPINB13 SERPINB3 SERPINB4 SERPINB7 SERPINB8 SERPINB9 SERPINE2 SERPINF1 SERTAD2 SERTAD4 SESN1 SESN3 SETBP1 SETX SFXN2 SGK1 SGO1 SGPL1 SGPP2 SH2D4A SH2D5 SH3BP1 SH3KBP1 SH3PXD2B SH3TC2 SH3YL1 SHC4 SHF SHH SHISA2 SHMT2 SIAH2 SIGLEC15 SIGLEC8 SIRPB1 SIRT1 SIX4 SKA3 SLC10A7 SLC13A4 SLC15A2 SLC16A4 SLC16A9 SLC1A3 SLC20A1 SLC20A2 SLC22A11 SLC22A23 SLC25A20 SLC25A23 SLC25A25 SLC25A37 SLC25A4 SLC25A41 SLC26A2 SLC27A2 SLC2A12 SLC2A14 SLC2A3 SLC2A7 SLC30A1 SLC30A4 SLC33A1 SLC33A2 SLC35A1 SLC35B1 SLC35B4 SLC35E3 SLC35E4 SLC35G1 SLC38A5 SLC39A11 SLC43A2 SLC43A3 SLC44A3 SLC46A3 SLC4A4 SLC4A8 SLC5A1 SLC5A2 SLC5A3 SLC66A3 SLC67A2 SLC6A14 SLC6A15 SLC6A18 SLC7A11 SLC7A2 SLC7A5 SLC7A8 SLC8A1 SLC8A2 SLC9A9 SLCO2B1 SLCO3A1 SLCO4C1 SLFN11 SLFN5 SLITRK6 SLPI SLX4IP SMAD1 SMARCA1 SMARCA2 SMARCD2 SMCO4 SMDT1 SMG8 SMIM14 SMOC1 SMPDL3B SMYD3 SMYD4 SNAPC5 SNRNP35 SNRPA SNRPD2 SNRPN SNX1 SNX11 SNX18 SNX29 SNX9 SOAT1 SOBP SOCS1 SOCS2 SOCS3 SOD2 SORT1 SOX14 SOX6 SOX7 SP110 SP2 SPA17 SPAG1 SPAG6 SPATA17 SPATA18 SPATA20 SPATA31A7 SPATA6 SPATA7 SPC25 SPCS3 SPDYC SPHK1 SPINK5 SPINK6 SPNS3 SPOCD1 SPRR1A SPRR1B SPRR2A SPRR2B SPRR2D SPRR2E SPRR2G SPRR3 SPRR4 SPRY1 SPRY2 SPSB1 SPTBN2 SPTLC3 SPTSSB SQSTM1 SRD5A3 SREK1IP1 SRF SRGAP3 SRPX SRPX2 SRSF6 SRXN1 SSBP2 SSR1 ST3GAL1 ST3GAL2 ST3GAL3 ST3GAL5 ST6GAL1 ST6GAL2 ST6GALNAC2 ST6GALNAC4 ST6GALNAC5 STAB1 STAMBPL1 STAT2 STBD1 STC2 STEAP1 STEAP4 STIL STK10 STK11 STK3 STK32B STN1 STON2 STRIP2 STX10 STX11 STX2 STX3 STXBP6 SUCLG2 SUCO SUDS3 SULF2 SULT1E1 SULT2B1 SVIP SYNE4 SYS1 SYT2 SYT9 SYTL4 TACC1 TACSTD2 TAF4B TAGLN TAGLN3 TAL2 TAS2R10 TBC1D17 TBC1D19 TBC1D2B TBC1D8 TBC1D8B TBX3 TCEAL6 TCF19 TCF4 TCHH TCN1 TCOF1 TCP11L2 TDRKH TEAD2 TEC TENM4 TENT5A TEX30 TFB1M TFDP2 TFPI2 TFRC TGDS TGFA TGFB2 TGFBI TGFBR3 TGIF2 TGM1 THAP2 THAP3 THBD THBS3 THNSL1 THOC6 THSD1 THYN1 TICAM1 TICRR TIMCC TIMM8B TIMP2 TINCR TIPARP TIPE1 TJP3 TKFC TLE1 TLE3 TLE6 TLL1 TLN2 TLNRD1 TLR3 TLR6 TM4SF1 TM4SF5 TM7SF2 TM7SF3 TMCC3 TMED5 TMEFF1 TMEM101 TMEM106A TMEM117 TMEM170A TMEM200A TMEM200B TMEM204 TMEM209 TMEM217 TMEM222 TMEM243 TMEM258 TMEM263 TMEM270 TMEM38B TMEM45A TMEM45B TMEM50B TMEM62 TMEM64 TMEM79 TMEM87B TMEM98 TMPRSS11E TMPRSS11F TMPRSS13 TMPRSS4 TMT1A TMTC4 TMX4 TNC TNF TNFAIP3 TNFRSF10A TNFRSF1B TNFRSF4 TNFSF10 TNFSF18 TNFSF4 TNIK TNNC1 TNNI1 TNRC6C TNS4 TOB2 TONSL TOP1MT TOR1AIP1 TOX TP53 TP53AIP1 TP53BP1 TP53BP2 TP53I13 TP53INP1 TP73 TPD52L1 TPM2 TPM4 TPRG1 TPSAB1 TPSD1 TRA2A TRAF1 TRAF3IP3 TRAF6 TRAIP TRAM2 TRAPPC5 TRAPPC9 TREM2 TRERF1 TRHDE TRIB1 TRIB2 TRIM13 TRIM15 TRIM16 TRIM2 TRIM29 TRIM38 TRIM4 TRIM42 TRIM47 TRIM5 TRIM59 TRIM6-TRIM34 TRIM69 TRIM73 TRIM8 TRIML2 TRIP10 TRIP13 TRMO TRPC6 TRPV3 TSC22D1 TSC22D3 TSGA13 TSHZ2 TSPAN32 TSPAN5 TSPYL1 TSPYL2 TST TTBK2 TTC12 TTC17 TTC22 TTC28 TTC31 TTC39A TTC39C TTC9 TTK TTLL1 TUBE1 TUFT1 TUT4 TXLNA TXNIP TXNRD1 TXNRD2 TYROBP UBASH3B UBE2C UBE2G2 UBE2L6 UBE2S UBXN7 UCN2 UCP2 UGT1A1 UHRF1 UNG UPF3A UPK1A UPK1B UPP1 UQCC2 UQCR11 USHBP1 USP1 USP21 USP28 USP36 USP38 USP4 UST UTP25 UTY VAMP4 VANGL1 VANGL2 VARS2 VAV2 VAV3 VCL VEGFA VGLL1 VGLL2 VGLL3 VGLL4 VHL VLDLR VOPP1 VPS39 VSNL1 VWA5A VWA8 WBP1 WDR13 WDR19 WDR37 WDR76 WDTC1 WEE1 WFDC12 WFDC2 WIPI1 WNT1 WNT3A WNT5A WRN WWC3 XBP1 XDH XKR4 XPC XPNPEP2 XYLB YPEL2 YPEL3 YPEL5 YRDC ZAN ZBTB3 ZBTB34 ZBTB38 ZBTB41 ZBTB7C ZC3H12A ZC3H12C ZC3H6 ZC3HAV1L ZCCHC7 ZDHHC1 ZDHHC21 ZFP28 ZFP36 ZFP42 ZFP90 ZFTRAF1 ZIC3 ZMYM1 ZMYM2 ZNF136 ZNF14 ZNF160 ZNF165 ZNF185 ZNF200 ZNF251 ZNF26 ZNF277 ZNF284 ZNF337 ZNF33A ZNF35 ZNF362 ZNF365 ZNF367 ZNF385D ZNF395 ZNF415 ZNF417 ZNF420 ZNF430 ZNF449 ZNF462 ZNF473 ZNF484 ZNF497 ZNF516 ZNF529 ZNF532 ZNF552 ZNF555 ZNF592 ZNF607 ZNF616 ZNF618 ZNF627 ZNF667 ZNF699 ZNF717 ZNF750 ZNF75A ZNF761 ZNF774 ZNF778 ZNF805 ZNF93 ZP4 ZRANB3 ZSCAN12 ZSCAN31 ZSCAN9 ZSWIM6 ZWINT
